Paper: PMC4377076
Gene lists read by software from the paper's tables and supplementary files (Rummagene). Names were converted to human gene symbols, whatever the organism studied; row order is not kept.

Column: stem0032-0694-sd3.docx-0-Gene
Caption: Supporting Information
Genes (15): NANOG GAPDH VIM EOMES NODAL CDH2 GSC FOXA2 AFP FOXH1 SOX17 FOXA1 MIXL1 PECAM1 CDH1
